Gene lists read by software from the paper's tables and supplementary files (Rummagene). Names were converted to human gene symbols, whatever the organism studied; row order is not kept.

Genes (33): ABCC8, AGTR1, ACTG1, ATP6V1B1, APRT, ALG9, ALPL, AP2S1, AQP2, COA8, APOL1, ACE, ALG1, ALMS1, ARL13B, APOC2, AGT, ARL6, AGPAT2, APOA1, ACTB, ANKS6, ADA2, ALG8, ACVRL1, AGXT, AHI1, ACTN4, ADAMTS13, ABCC6, ANOS1, ATP6V0A4, AMN
Column: mmc1.pdf-0-GENE

Genes (35): BBS2, BSND, B2M, BMPR2, CA2, CDC73, BICC1, CEP164, BMP4, CFH, CACNA1H, BBS4, BBS12, C3, CEL, AVP, BSCL2, BBS1, CFHR5, CDKN1C, C1QB, BBS5, CACNA1S, CAV1, BCS1L, CD2AP, BBS7, AVPR2, CASR, BBS9, BBS10, BRAF, CC2D2A, CD151, CEP290
Column: mmc1.pdf-1-ATP7B

Genes (37): DLC1, COQ6, CYP17A1, CUBN, COL4A1, COL4A3, CPT2, COQ2, CYP27B1, DGKE, CHRM3, CLCN5, CLDN19, DMP1, DCDC2, CYP11B2, CPLANE1, CHRNA3, CUL3, CLCNKB, DHCR7, CISD2, COX10, COX20, CYP2R1, CHD7, CYP11B1, CLCN2, CNNM2, COL4A4, CYP11A1, CREBBP, CLDN16, CYP24A1, CTNS, COL4A5, COX6B1
Column: mmc1.pdf-2-CFI

Genes (37): FAN1, EIF2AK3, FANCF, FN1, FANCD2, G6PC1, FANCL, FGF23, FGF10, FREM1, FLCN, ELP1, FGFR2, FAT4, FAH, FOXC1, FRAS1, FOXP3, FREM2, ESCO2, FANCE, FASTKD2, FOXI1, FANCG, GALNT3, FANCB, FOXC2, FGFR1, EBP, FANCI, FANCA, FAM20A, FGA, EYA1, ENPP1, FXYD2, FANCC
Column: mmc1.pdf-3-DNASE1L3

Genes (34): GLA, GRHPR, HNF1A, HSD3B2, GRIP1, GSN, GATM, INF2, GLI3, IFT80, HSD11B2, HOGA1, GNA11, GATA3, HNF4A, IFT140, IFT122, HPS1, GLIS2, HOXA13, HBB, HPSE2, GNAS, INS, IFT172, GCK, HNF1B, GPC3, GCM2, HPRT1, HGD, INPP5E, GLIS3, IFT43
Column: mmc1.pdf-4-GANAB

Genes (36): LIFR, KCNJ11, MAP2K1, LCAT, LYZ, KCNK3, LAMB2, MAFB, LRP5, JAG1, LDHA, KCNJ5, KLHL3, KIF7, IQCB1, MAP2K2, MAGI2, ITGA3, KANSL1, KMT2D, ITGA6, LPIN1, LRP4, LMNA, ITGB4, KAT6B, LMX1B, KRAS, KCTD1, KDM6A, LRP2, KCNA1, KCNJ1, KCNJ10, LZTFL1, MEFV
Column: mmc1.pdf-5-INVS

Genes (36): MNX1, NEU1, MVK, MOCS2, MOCOS, OCRL, MMACHC, MMUT, NPHP4, NSDHL, OFD1, NF1, NOTCH2, MYH9, NR0B1, NPHP3, MYO1E, NLRP3, MKS1, NPHS1, NPHS2, MYCN, MMAA, MMADHC, NSD1, NR3C2, NIPBL, OPLAH, MOCS1, PBX1, MMAB, NPHP1, NEK8, NEUROD1, NR3C1, PAX2
Column: mmc1.pdf-6-MKKS

Genes (36): PGK1, ROR2, RPS10, RPL5, ROBO2, PHF6, PTPN11, RPL11, PROKR2, RPL35A, PLCE1, RPS19, PRKCSH, RAD51C, PMM2, POC1B, RPGRIP1L, PDX1, PTPRO, REN, PPP3CA, PLG, PKD2, PDSS1, PKHD1, PET100, PTH1R, PKD1, PYGM, RMND1, PRPS1, PHEX, PRODH, PDSS2, RPS17, RET
Column: mmc1.pdf-7-PCBD1

Genes (36): SCARB2, SLC2A9, SCNN1G, SLC17A5, SI, SLC37A4, SLC3A1, SLC22A12, RPS7, SLC5A2, SCO1, SCN4A, RPS26, SDCCAG8, SCNN1A, SIX5, SLC12A3, SARS2, SLC19A2, SEC63, SLC34A1, SLC4A4, SCNN1B, SLC2A2, SEMA3E, SALL1, SLC16A12, SIX1, SLC12A1, RRM2B, SLC6A19, SALL4, SLC4A1, SLC5A1, SLC26A1, SLC34A3
Column: mmc1.pdf-8-RPS24

Genes (37): SMARCAL1, SLC7A9, TP53RK, VHL, VDR, TTC8, TMEM237, TSC2, TMEM231, TMEM216, TACO1, SMAD9, SRCAP, TP63, TFAP2A, SOX11, UMOD, TTC21B, SMC1A, SLX4, SOX18, TMEM138, TRPM6, STAR, TMEM67, SOX17, TRPC6, TNS2, TXNL4A, TRIM32, TSC1, UQCC2, TTR, STX16, THBD, UPK3A, TCTN2
Column: mmc1.pdf-9-SLC7A7

Genes (17): WFS1, WAS, WDR73, WDR35, XRCC4, ZNF423, WDR19, WNT4, XDH, WNK4, WNK1, WDPCP, WDR72, XPNPEP3, WNT5A, WT1, VPS33B
Column: mmc1.pdf-10-VIPAS39

Genes (35): ROR2, SLC16A12, REN, SCARB2, SALL1, SCNN1A, SEC63, RPS17, SLC17A5, SCNN1G, SLC12A3, RMND1, RET, SIX5, SIX1, RPL5, ROBO2, SLC12A1, RPGRIP1L, RPS24, RPS19, RPL35A, SDCCAG8, RRM2B, RPS26, SCN4A, SEMA3E, RPS10, SALL4, SARS2, SCO1, SCNN1B, RPS7, SI, RPL11
Column: mmc1.pdf-11-Unnamed_0

Genes (35): SLC22A12, SOX18, SMARCAL1, SRCAP, TMEM216, SLC19A2, STX16, SLC2A9, SLC6A19, SOX11, TMEM231, SLC3A1, SLC34A3, SLC4A4, SLC7A7, SLC5A1, THBD, SLC2A2, TCTN2, SLC5A2, SLC4A1, SLC26A1, TMEM67, TFAP2A, SLC34A1, SLC7A9, TMEM138, SOX17, SMAD9, SMC1A, SLC37A4, STAR, TACO1, TMEM237, SLX4
Column: mmc1.pdf-11-Unnamed_1

Genes (35): WDR72, WT1, WNK1, WNT5A, TTC21B, UPK3A, UMOD, WDR73, TSC1, TNS2, WAS, TTR, WNT4, WDR35, TXNL4A, VPS33B, VHL, TP53RK, WDPCP, WDR19, TRPC6, WFS1, VIPAS39, XRCC4, TRPM6, TRIM32, UQCC2, WNK4, TP63, XPNPEP3, XDH, VDR, TSC2, ZNF423, TTC8
Column: mmc1.pdf-11-Unnamed_2

Genes (33): WFS1, XDH, UPK3A, WDR35, TNS2, XPNPEP3, WAS, WDR73, WNK1, TTR, VHL, VPS33B, UMOD, VDR, TFAP2A, ZNF423, STAR, SOX17, WNT4, TRPC6, WDR19, SLC2A9, WNK4, TP53RK, SOX11, SLC22A12, TP63, TXNL4A, WDR72, WDPCP, SRCAP, UQCC2, VIPAS39
Column: mmc1.pdf-12-Unnamed_0

Genes (12): KRAS, SEC63, SLC2A9, COL4A3, COL4A4, ABCC8, PROKR2, INF2, KMT2D, NF1, APOL1, COL4A1
Column: mmc1.pdf-13-Gene

Paper: PMC12049994
